Paper: PMC12800445
Gene lists read by software from the paper's tables and supplementary files (Rummagene). Names were converted to human gene symbols, whatever the organism studied; row order is not kept.

Column: luaf316.nxml-Table_1-Gene_symbol
Genes (7): MRAP, STAR, TXNRD2, NNT, MCM4, MC2R, CYP11A1
